Paper: PMC2953861
Source: Rummagene, which extracts columns of genes from supplementary tables. Genes are given as human symbols even where the study used another organism, and not in the table's order.

Column: v1.xml-Table_3-CandidateGenesa
Genes (6): SLC6A3 COMT CHRNA4 DRD4 BDNF DRD2
